Paper: PMC9013654 (part 10 of 10)
Source: Rummagene, which extracts columns of genes from supplementary tables. Genes are given as human symbols even where the study used another organism, and not in the table's order.

Column: mmc5.xlsx-45-gene
Caption: Supplementary data 5Datasets of 47 major cell types identified
Genes (593): AAK1, ADA2, ADAM28, ADAP2, ADGRG1, ADISSP, AFF3, AGTRAP, AIF1, AKR1A1, ALDH1A1, ALDH2, ALDOA, ALOX5, ANPEP, ANXA2, ANXA5, AP1S2, AP2S1, APLP2, APMAP, APOBEC3A, AQP3, ARHGDIB, ARL4C, ARPC1B, ARPC3, ASAH1, ASGR1, ATP2B1, ATP5MC2, ATP6V0B, ATP6V0C, ATP6V0D1, ATP6V1B2, ATP6V1F, B2M, BACH1, BANK1, BCL11A, BCL11B, BCL2A1, BCL3, BID, BIN2, BLK, BLNK, BLVRA, BLVRB, BRI3, BST1, BTK, C12orf57, C12orf75, C19orf38, C1orf162, C1orf21, C5AR1, C9orf72, CALHM6, CALM1, CAMK4, CAPG, CARD16, CARD19, CARS2, CCDC88A, CCL3, CCL3L1, CCL5, CCND3, CCR1, CD14, CD163, CD19, CD1D, CD2, CD22, CD24, CD247, CD28, CD300E, CD300LF, CD302, CD33, CD36, CD37, CD3D, CD3E, CD3G, CD40, CD5, CD6, CD68, CD7, CD72, CD74, CD79A, CD79B, CD83, CD86, CD8A, CD8B, CD93, CD96, CD99, CDA, CDC25B, CDC42EP3, CDKN1A, CEBPB, CEBPD, CFD, CFP, CHCHD10, CHST15, CIITA, CIMAP1B, CKAP4, CLEC12A, CLEC4A, CLEC4E, CLEC7A, CLIC1, CLIC3, CLTA, CNPY3, COBLL1, COTL1, COXFA4L3, CPPED1, CPVL, CREG1, CRTAP, CSF2RA, CSF3R, CST3, CST7, CSTA, CTSB, CTSD, CTSH, CTSS, CTSW, CTSZ, CXXC5, CYBB, CYP1B1, CYP27A1, DDX5, DMXL2, DNAJB1, DOK3, DPYSL2, DRAM2, DUSP1, DUSP2, DUSP6, EAF2, EBF1, EEF1A1, EHBP1L1, EIF4E2, EIF4EBP1, EMILIN2, EREG, ETS2, ETV6, EVI2B, EVI5, EVL, F13A1, FCER1G, FCER2, FCGR1A, FCGR2A, FCGR3A, FCGRT, FCN1, FCRL1, FCRL6, FCRLA, FGD2, FGFBP2, FGL2, FGR, FKBP11, FKBP1A, FLT3LG, FMNL1, FOS, FPR1, FTH1, FTL, FXYD6, G0S2, GABARAP, GAPDH, GAS7, GASK1B, GATA3, GBP5, GCA, GDI2, GGA2, GIMAP7, GLRX, GM2A, GNAI2, GNG2, GNG5, GNG7, GNLY, GPBAR1, GPX4, GRAP2, GRB2, GRINA, GRK2, GRN, GSTO1, GSTP1, GZMA, GZMB, GZMH, GZMM, H3-3A, HBEGF, HCK, HEBP1, HERPUD1, HHEX, HIF1A, HLA-A, HLA-B, HLA-C, HLA-DMA, HLA-DMB, HLA-DOB, HLA-DPA1, HLA-DPB1, HLA-DQA1, HLA-DQB1, HLA-DRA, HLA-DRB1, HLA-DRB5, HLA-E, HNRNPA1, HOPX, HRH2, HSBP1, HSPA8, HVCN1, ICAM1, ID1, ID2, IER2, IER3, IFI30, IFITM1, IFITM2, IFNGR2, IGSF6, IL17RA, IL1B, IL2RB, IL2RG, IL32, IL7R, IMPDH1, INPP4B, IRAK3, IRF2BP2, IRF8, ITK, ITM2A, JAML, JUND, KCTD12, KLF10, KLF4, KLRB1, KLRD1, KLRF1, KLRG1, KYNU, LAIR2, LAMTOR2, LAMTOR4, LAPTM5, LAT, LAT2, LCK, LDHB, LDLRAP1, LEF1, LEPROTL1, LGALS1, LGALS2, LGALS3, LGALS9, LILRA2, LILRA5, LILRB2, LILRB3, LIME1, LIMS1, LITAF, LRP1, LRRC25, LRRK2, LST1, LTA4H, LY86, LY96, LYAR, LYN, LYST, LYZ, MACROH2A1, MAFB, MAL, MAP3K1, MARCHF1, MARCKS, MATK, MCL1, MEF2C, MEGF9, MGAT4A, MGST1, MIDN, MIS18BP1, MLLT3, MNDA, MPEG1, MRFAP1L1, MS4A1, MS4A6A, MS4A7, MT-ATP8, MT-ND4, MT-ND4L, MTARC1, MYADM, MYL12A, MYO1F, NAIP, NAMPT, NBPF14, NBPF26, NCF1, NCF2, NCF4, NCOR2, NDUFB1, NELL2, NFATC2, NFKBIA, NFKBID, NFKBIZ, NIBAN3, NICOL1, NINJ1, NKG7, NLRP3, NME2, NOP10, NOTCH2, NPC2, NPM1, NR4A1, NRG1, NRGN, NRROS, NT5C3A, NUP214, OAZ1, OGFRL1, OPTN, ORAI2, OSM, OXNAD1, PAFAH1B2, PAK1, PAX5, PCBP1, PCDH9, PDE3B, PDE4B, PFN1, PGD, PGLS, PHACTR1, PID1, PILRA, PIM3, PLAAT4, PLAUR, PLBD1, PLCG2, PLD3, PLEC, PLEKHG1, PLIN3, PLP2, PLPP5, PLSCR1, PLXDC2, PLXNB2, POLE4, POU2AF1, POU2F2, PPIF, PPP1R9B, PPP2R5C, PPT1, PRAM1, PRDX3, PRELID1, PRF1, PRKACA, PRKCD, PRKCH, PRKCQ, PRSS23, PSAP, PSMA4, PTAFR, PTEN, PTGS1, PTPN4, PTPN6, PTPRC, PTPRCAP, PTPRE, PTRHD1, PYCARD, PYHIN1, QKI, RAB11FIP1, RAB31, RAB32, RAB37, RAC1, RAC2, RALGPS2, RASGRP4, RBM47, RBP7, RCSD1, RETN, RGS18, RGS2, RILPL2, RNASE2, RNASE6, RNASEK, RNASET2, RNF130, RNPEP, RORA, RPL14, RPL23, RPL3, RPL35, RPS11, RPS2, RPS25, RPS27, RPS29, RPS3, RPS6, RPSA, RUBCNL, RXRA, S100A10, S100A11, S100A12, S100A4, S100A6, S100A8, S100A9, S1PR5, SAMD3, SARAF, SAT1, SAT2, SCIMP, SCPEP1, SDCBP, SEC11A, SEMA4A, SERP1, SERPINA1, SERPINB1, SERTAD2, SGK1, SH2D1A, SH2D2A, SIRPA, SKAP1, SKAP2, SLA2, SLC11A1, SLC25A5, SLC25A6, SLC31A2, SLC43A2, SLC7A7, SMAP2, SMARCD3, SMCO4, SNX10, SNX2, SNX3, SOD2, SPI1, SPIB, SPOCK2, SPON2, SRGN, SRRM2, STAT4, STOM, STX11, STXBP2, SULT1A1, SWAP70, SYK, SYNE1, SYNE2, SYNGR2, TALDO1, TASL, TC2N, TCF4, TCF7, TCL1A, TESPA1, TGFBI, TGFBR3, THEMIS, THEMIS2, TIMP1, TIMP2, TKT, TLE3, TLE5, TM9SF2, TMBIM4, TMEM167A, TMEM176A, TMEM176B, TMEM205, TMT1A, TNF, TNFAIP2, TNFRSF13C, TNFSF13B, TNIK, TOB1, TPM4, TRAPPC5, TRAT1, TSEN54, TSPO, TTC38, TTYH3, TXK, TXNDC17, TXNIP, TYMP, TYROBP, UBE2D1, UBE2R2, UBXN11, UNC93B1, VAMP8, VCAN, VIM, VPREB3, VSIR, YBX3, YWHAZ, ZAP70, ZFAND5, ZFHX3, ZFP36, ZFP36L1, ZMIZ1, ZNF385A, ZNF706

Column: mmc5.xlsx-46-gene
Caption: Supplementary data 5Datasets of 47 major cell types identified
Genes (1663): AAK1, AAMP, ABHD14B, ABI1, ABI3, ABLIM1, ABRACL, ABT1, ACAA1, ACAA2, ACAP1, ACBD6, ACIN1, ACO2, ACP1, ACTN1, ACTN4, ACTR1A, ACTR3, ADA2, ADAM10, ADAM8, ADD3, ADGRG1, ADI1, ADIPOR1, ADRM1, ADSL, AGTPBP1, AHNAK, AIP, AKAP13, AKAP9, AKIRIN1, AKIRIN2, AKNA, AKR1A1, AKR7A2, ALG13, ALKBH7, AMD1, AMZ2, ANAPC16, ANAPC5, ANKHD1, ANKRD10, ANKRD12, ANKRD44, ANKRD49, ANP32E, ANXA11, ANXA2, ANXA3, ANXA6, AOAH, AP1G2, AP1S2, AP2M1, AP3B1, APBB1IP, APLP2, APOBEC3G, APOL6, ARF1, ARF6, ARFGAP2, ARFGAP3, ARG1, ARGLU1, ARHGAP15, ARHGAP25, ARHGAP30, ARHGAP45, ARHGDIA, ARHGEF1, ARHGEF3, ARHGEF6, ARID4B, ARID5A, ARID5B, ARL4C, ARL6IP1, ARLN, ARPC1B, ARPC5L, ARRB2, ASAH1, ASH1L, ATF6B, ATF7IP, ATF7IP2, ATG16L2, ATG3, ATM, ATP1A1, ATP1B3, ATP2A3, ATP5F1A, ATP5F1B, ATP5F1E, ATP5MC3, ATP5MG, ATP5PB, ATP5PD, ATP5PF, ATP6V0C, ATP6V0E2, ATP6V1E1, ATP6V1F, ATP6V1G1, ATRAID, ATRX, ATXN2L, AUP1, AZU1, B2M, B4GALT5, BABAM1, BABAM2, BACH1, BANF1, BASP1, BAZ2A, BBX, BCAP31, BCAS2, BCCIP, BCL11B, BCL7B, BFAR, BHLHE40, BID, BIN1, BIRC3, BLCAP, BLOC1S2, BLOC1S6, BNIP2, BORCS7, BPI, BRD2, BRK1, BRWD1, BSDC1, BST2, BTAF1, BTF3, BTG1, BTG2, BTN3A1, BTN3A2, BUB3, BUD23, BZW1, C11orf58, C12orf57, C12orf75, C15orf61, C19orf53, C9orf78, CA5B, CACYBP, CALM2, CALM3, CALR, CAMK4, CAMLG, CAMP, CAND1, CAPN1, CAPN2, CAPNS1, CAPRIN1, CAPZA1, CAPZA2, CARD8, CARHSP1, CASP1, CASP4, CASP8, CAT, CBLB, CBLL1, CBX3, CCAR1, CCDC107, CCDC12, CCDC124, CCDC59, CCDC91, CCL4, CCL5, CCM2, CCND3, CCNG1, CCNH, CCNI, CCNK, CCNT1, CCR7, CCS, CCSER2, CCT2, CCT3, CCT7, CCT8, CD14, CD2, CD24, CD247, CD27, CD37, CD3D, CD3E, CD3G, CD44, CD46, CD47, CD48, CD5, CD52, CD53, CD55, CD6, CD68, CD69, CD7, CD74, CD82, CD83, CD8A, CD8B, CD99, CDA, CDC123, CDC25B, CDC37, CDC40, CDC42, CDC42SE1, CDC42SE2, CDC50A, CDIPT, CDK12, CDK17, CDK2AP2, CDKN1A, CDKN1B, CDS2, CEACAM6, CEACAM8, CEBPZOS, CELF2, CEMIP2, CENPC, CFDP1, CFL1, CGGBP1, CHCHD10, CHD2, CHD4, CHMP1B, CHMP4A, CHST12, CIAO1, CIAO2A, CIB1, CIMAP1B, CIRBP, CIRSR, CISD3, CKAP4, CLASRP, CLDND1, CLEC2B, CLEC2D, CLEC4D, CLIC1, CLIC3, CLNS1A, CLPP, CMC1, CMTM3, CNBP, CNDP2, CNIH1, CNN2, CNOT2, CNOT6L, CNOT7, CNPPD1, CNPY3, CNST, CNTRL, COG3, COMMD2, COMMD9, COPA, COPE, COPS2, COPS3, COPS5, COPS9, COPZ1, CORO1A, CORO1B, COX14, COX16, COX6C, CRBN, CREBBP, CREBRF, CRIP1, CRISP3, CRTAP, CSDE1, CSK, CSNK1D, CSNK2A1, CSRNP1, CST3, CST7, CSTB, CTSA, CTSB, CTSC, CTSG, CTSH, CTSW, CUL4A, CWC15, CXCR4, CYB561A3, CYB561D2, CYB5R3, CYBB, CYBC1, CYP4F3, CYRIB, CYSTM1, CYTH1, CYTIP, DAP3, DAZAP2, DBI, DCAF11, DCAF5, DCAF8, DCK, DCTN2, DCTN3, DCXR, DDB1, DDIT3, DDIT4, DDRGK1, DDX18, DDX21, DDX24, DDX27, DDX39A, DDX39B, DDX3X, DDX46, DDX5, DDX54, DDX6, DEDD2, DEF6, DEFA1, DEFA1B, DEFA3, DEFA4, DELE1, DENND1C, DENND2D, DERL1, DGKZ, DHPS, DHRS4, DHRS7, DIAPH1, DIDO1, DMTF1, DNAJA1, DNAJB1, DNAJB14, DNAJB6, DNAJB9, DNAJC1, DNAJC8, DNMT1, DNPEP, DNTTIP2, DOCK10, DOCK11, DOCK2, DOCK8, DOK2, DPP7, DPYD, DSTN, DTD1, DUSP1, DUSP2, DYM, DYNC1H1, DYNLL1, DYNLT1, EAPP, ECHS1, EDF1, EEF1A1, EEF1B2, EEF1G, EEF2, EFHD2, EID1, EIF1, EIF1AX, EIF1B, EIF2AK1, EIF2S3, EIF3A, EIF3D, EIF3E, EIF3F, EIF3G, EIF3H, EIF3I, EIF3K, EIF3L, EIF3M, EIF4A2, EIF4B, EIF4E, EIF4E2, EIF4G2, EIF4H, EIF5, EIF5A, EIF5B, EIF6, ELANE, ELF1, EMC4, EMC7, EMD, EMP3, ENSA, EPB41, EPC1, EPS15, ERAP2, ERBIN, ERCC1, ERGIC3, ERH, ERP29, ERP44, ESD, ESYT1, ETFA, ETFB, ETNK1, ETS1, EVI2B, EVL, EWSR1, EZR, FAAP20, FAM162A, FAU, FBL, FBXO7, FCER1G, FCGR3A, FCMR, FDFT1, FDX1, FERMT3, FGFBP2, FGFR1OP2, FGL2, FIBP, FIP1L1, FIS1, FKBP11, FKBP2, FKBP5, FKBP8, FLI1, FLNA, FLT3LG, FNBP4, FNTA, FOS, FOSL2, FOXP1, FTH1, FTL, FUNDC2, FUS, FXYD5, FYB1, FYN, FYRD1, FYTTD1, G6PD, GADD45B, GADD45GIP1, GATA3, GBP2, GBP5, GCA, GCC2, GDI1, GET3, GHITM, GIMAP2, GIMAP4, GIMAP7, GIT2, GLG1, GLIPR1, GLO1, GLOD4, GLUD1, GLUL, GNAI3, GNG2, GNLY, GNPTAB, GOLGA4, GOLPH3, GON4L, GORASP2, GPATCH8, GPBP1, GPBP1L1, GPR183, GPR65, GPRIN3, GPX4, GRAP2, GRSF1, GSN, GSTK1, GTF2B, GTF3A, GUSB, GZMA, GZMB, GZMH, GZMM, H1-4, H2AJ, H2AZ1, H3-3B, HADHB, HAX1, HCLS1, HDAC2, HDDC2, HECTD1, HELZ, HERC1, HERPUD1, HEXA, HEXB, HGS, HIGD1A, HIGD2A, HINT1, HINT2, HK1, HLA-A, HLA-B, HLA-C, HLA-DMA, HLA-DMB, HLA-DPA1, HLA-DPB1, HLA-DQA1, HLA-DQB1, HLA-DRA, HLA-DRB1, HLA-DRB5, HLA-E, HLA-F, HM13, HMGA1, HMGB1, HMGN1, HMGN3, HMGN4, HMOX2, HNRNPA0, HNRNPA1, HNRNPA2B1, HNRNPA3, HNRNPC, HNRNPD, HNRNPDL, HNRNPF, HNRNPH3, HNRNPK, HNRNPL, HNRNPM, HNRNPR, HNRNPU, HOPX, HP, HPCAL1, HPS1, HSD17B10, HSF1, HSP90AA1, HSP90AB1, HSP90B1, HSPA5, HSPA8, HSPB1, HSPE1, HTATIP2, HUWE1, ICAM2, ID2, IDH2, IDH3B, IDH3G, IDI1, IDS, IER2, IER3, IFI16, IFI27L2, IFI6, IFITM1, IFITM3, IFNAR1, IFNGR1, IFT25, IGBP1, IKZF3, IL10RA, IL27RA, IL2RB, IL32, IL6ST, IL7R, ILF2, ILF3, ILK, ILKAP, IMP3, IMPDH2, INO80E, INPP4B, INPP5D, INPP5K, INSIG1, INTS10, IREB2, IRF1, IRF2, IRF3, IRF7, ISCA1, ISCU, ISG15, ISG20, IST1, ITCH, ITGA4, ITGAL, ITGB1, ITGB2, ITGB7, ITM2A, ITM2B, ITPA, ITSN2, JAK1, JAK3, JAZF1, JMJD1C, JTB, JUN, JUNB, KANSL1, KARS1, KAT7, KCNA3, KCNAB2, KDELR1, KGD4, KHDRBS1, KIF2A, KLF12, KLF2, KLF3, KLF6, KLRB1, KLRD1, KLRG1, KMT2A, KMT2E, KPNB1, KRAS, KRT10, KTN1, KXD1, LAMP1, LAP3, LAPTM5, LAT, LAT2, LBH, LCK, LCN2, LCP2, LDHB, LDLRAP1, LEF1, LEPROTL1, LGALS1, LIMD2, LIME1, LIPA, LITAF, LMAN1, LMAN2, LONP2, LPP, LRBA, LRP10, LSM1, LSM14A, LSM2, LSP1, LTB, LTF, LUC7L3, LY6E, LY86, LY9, LYAR, LYPLA1, LYPLA2, LYSMD2, LYZ, M6PR, MACF1, MAD1L1, MAD2L2, MAFB, MAN2B1, MAP4K1, MAPK1IP1L, MAPRE2, MARCHF6, MARCKSL1, MARF1, MAT2B, MATK, MAX, MBD4, MBP, MCL1, MCTS1, MCUB, MDH1, MDM4, MEAF6, MECP2, MED10, MED15, MED28, MED4, MEF2C, METTL23, METTL26, METTL9, MFF, MFNG, MGMT, MGST3, MIF, MIF4GD, MKLN1, MLF2, MLLT6, MMP8, MNDA, MOAP1, MOB1A, MORF4L1, MPC1, MPG, MPHOSPH8, MPO, MRFAP1, MRFAP1L1, MRPL10, MRPL11, MRPL14, MRPL16, MRPL28, MRPL3, MRPL33, MRPL34, MRPL41, MRPL43, MRPL47, MRPL54, MRPL9, MRPS18B, MRPS21, MRPS24, MRPS34, MRPS35, MRPS5, MRPS6, MS4A3, MS4A6A, MSN, MT-ATP8, MT-CO1, MT-CO2, MT-CO3, MT-CYB, MT-ND3, MT-ND4, MT-ND4L, MT-ND5, MT-ND6, MT1X, MT2A, MTCH1, MTERF4, MTFP1, MTG1, MTSS1, MYCBP2, MYDGF, MYH9, MYL6, MYLIP, MYO1F, MYO1G, MZT2A, MZT2B, N4BP2L2, NAA38, NACA, NAMPT, NAP1L1, NAPA, NASP, NAXE, NBPF14, NBPF26, NCBP2AS2, NCOA3, NCOR1, NCR3, NDE1, NDFIP1, NDUFA2, NDUFA5, NDUFAF3, NDUFAF8, NDUFB10, NDUFB2, NDUFB3, NDUFB4, NDUFB5, NDUFC1, NECAP2, NEDD8, NELFCD, NEMF, NFATC2, NFATC3, NFE2L2, NFKB2, NFKBIA, NFKBIZ, NGDN, NHERF1, NHP2, NINJ1, NIPBL, NIPSNAP2, NLRC5, NLRP1, NME2, NME3, NOL7, NOP10, NOP53, NOP58, NOSIP, NPC2, NPEPPS, NPM1, NR1H2, NR3C1, NR4A1, NR4A2, NRBP1, NRDC, NSD1, NSD3, NSFL1C, NT5C3A, NUB1, NUBP2, NUCB1, NUCKS1, NUCLEOLIN, NUDC, NUDCD2, NUDT16L1, NUMA1, NUP210, NUTF2, NXT1, OCIAD2, ODF2L, OGA, OGDH, OGT, OLA1, OLFM4, OLR1, OPTN, ORM1, ORMDL1, ORMDL3, OSBPL8, OSER1, OST4, OSTC, OSTF1, OTUB1, OXA1L, P2RY8, PA2G4, PABPC1, PABPC4, PADI4, PAIP2, PAK2, PARP1, PARP8, PAXX, PBXIP1, PCBP2, PCED1B, PCF11, PCM1, PCNP, PCSK7, PDAP1, PDCD2, PDCD4, PDCD5, PDCD6IP, PDCL3, PDE3B, PDE4B, PDIA3, PDIA6, PDLIM2, PEBP1, PECAM1, PELI1, PEPD, PER1, PET100, PFDN2, PFDN5, PGAM1, PGLYRP1, PHB1, PHB2, PHF1, PHF20, PHF5A, PHYKPL, PIAS1, PIGT, PIK3CD, PIK3IP1, PIK3R1, PIK3R5, PIM2, PIM3, PIN1, PITPNC1, PKM, PKN1, PLAAT4, PLAUR, PLD3, PLEK, PLIN2, PLK3, PMAIP1, PNISR, PNKD, PNRC1, PNRC2, POLD4, POLR1D, POLR1H, POLR2B, POLR2C, POLR2E, POLR2F, POMP, POP5, POU2F2, PPA1, PPBP, PPDPF, PPIA, PPIB, PPM1G, PPP1CA, PPP1CC, PPP1R11, PPP1R15A, PPP1R18, PPP1R7, PPP2R1A, PPP2R5C, PPP3CC, PPP4C, PPP4R3B, PPP6R3, PPT1, PPWD1, PQBP1, PRCP, PRDM1, PRDX1, PRDX2, PRDX3, PRDX6, PRELID1, PRELID3B, PRF1, PRKACB, PRKAR1A, PRKCB, PRKCH, PRKCQ, PRKDC, PRMT2, PRNP, PRP4K, PRPF31, PRPF40A, PRPF6, PRPF8, PRPS1, PRR13, PRRC2A, PRRC2B, PRRC2C, PRSS23, PSAP, PSIP1, PSMA1, PSMA3, PSMA4, PSMA5, PSMA6, PSMB10, PSMB6, PSMB8, PSMB9, PSMC1, PSMC2, PSMC3, PSMC4, PSMC5, PSMC6, PSMD11, PSMD3, PSME1, PSME2, PSMG2, PTDSS1, PTGES3, PTMA, PTP4A1, PTPMT1, PTPN1, PTPN4, PTPN6, PTPRC, PTPRCAP, PTPRE, PTRHD1, PUM1, PWP1, PYHIN1, PYURF, QRICH1, RAB11A, RAB14, RAB1B, RAB24, RAB2A, RAB4A, RAB5B, RAB5C, RAB5IF, RAB6A, RAB7A, RAB8B, RABAC1, RABGAP1L, RAC2, RACK1, RAD23A, RAF1, RAN, RAP1A, RAP1B, RAP1GDS1, RASA2, RASA3, RBBP4, RBBP6, RBBP7, RBCK1, RBM22, RBM25, RBM3, RBM33, RBM39, RBM4, RBM42, RBMX, RC3H1, RCC1, RCN2, REL, RELB, RESF1, RETN, REX1BD, RFLNB, RFTN1, RGL4, RGS10, RGS2, RHBDD2, RHEB, RHOA, RHOC, RHOF, RHOH, RHOT2, RICTOR, RIN3, RIPOR2, RNASE2, RNASE3, RNASET2, RNF10, RNF11, RNF115, RNF125, RNF13, RNF149, RNF166, RNF167, RNF19A, RNF213, RNF216, RNF4, RNF5, RNF7, RNH1, RNPS1, RPIA, RPL10, RPL10A, RPL11, RPL12, RPL13, RPL13A, RPL14, RPL15, RPL17, RPL18, RPL18A, RPL19, RPL21, RPL22, RPL23, RPL23A, RPL24, RPL26, RPL27, RPL27A, RPL28, RPL29, RPL3, RPL30, RPL31, RPL32, RPL34, RPL35, RPL35A, RPL36, RPL36AL, RPL37, RPL37A, RPL38, RPL4, RPL41, RPL5, RPL6, RPL7A, RPL8, RPL9, RPLP0, RPLP2, RPN1, RPP21, RPS11, RPS12, RPS13, RPS14, RPS15, RPS15A, RPS16, RPS18, RPS19, RPS2, RPS20, RPS21, RPS23, RPS25, RPS27, RPS27A, RPS28, RPS29, RPS3, RPS3A, RPS4X, RPS4Y1, RPS5, RPS6, RPS6KA1, RPS7, RPS8, RPS9, RPSA, RSAD1, RSBN1, RSBN1L, RSF1, RSL1D1, RSL24D1, RSRP1, RSU1, RTCB, RTF1, S100A10, S100A12, S100A4, S100A6, S100A8, S100A9, S100P, S1PR1, S1PR5, SAFB, SAFB2, SAMD3, SAMHD1, SAMSN1, SAP18, SARAF, SASH3, SAT1, SAT2, SBNO1, SCAMP2, SCML4, SDCBP, SDF2L1, SDF4, SDHA, SDHB, SDHD, SDR39U1, SEC11A, SEC11C, SEC14L1, SEC61A1, SECISBP2, SECISBP2L, SELENOH, SELENOW, SELL, SELPLG, SEMA4D, SEPTIN1, SEPTIN6, SEPTIN7, SEPTIN9, SERBP1, SERF2, SERINC1, SERINC3, SERPINB1, SERTAD1, SETD5, SF1, SF3A1, SF3A2, SF3B1, SF3B2, SF3B4, SFSWAP, SFT2D2, SH2D2A, SH3BGRL, SH3BGRL3, SH3BP1, SH3GLB1, SHFL, SHISA5, SHKBP1, SHMT2, SIGIRR, SIRT2, SKIL, SKP1, SLA2, SLBP, SLC25A3, SLC25A39, SLC25A5, SLC25A6, SLC2A3, SLC38A1, SLC66A3, SLC71A1, SLC75A1, SLFN5, SLPI, SLTM, SLU7, SMAP2, SMARCA2, SMARCC2, SMCHD1, SMDT1, SMG1, SMIM10L1, SMIM19, SMIM26, SMS, SMU1, SNAP23, SNRNP200, SNRNP40, SNRNP70, SNRPA, SNRPA1, SNRPB, SNRPB2, SNRPD1, SNRPD3, SNRPE, SNX17, SNX5, SOD1, SOD2, SP110, SP140, SP3, SPAG7, SPCS1, SPCS2, SPN, SPOCK2, SPON2, SPPL2A, SPTAN1, SQSTM1, SRP14, SRP19, SRP72, SRP9, SRRM2, SRRT, SRSF1, SRSF10, SRSF11, SRSF2, SRSF3, SRSF7, SS18L2, SSB, SSH2, SSNA1, SSR2, SSR3, SSRP1, ST3GAL1, STAG2, STARD3, STARD7, STAT1, STAT3, STAT4, STK10, STK17B, STK38, STK4, STMP1, STOM, STX11, STX8, STXBP2, SUB1, SUMO2, SUPT4H1, SUPT5H, SURF1, SURF4, SYF2, SYNCRIP, SYNE1, SYNE2, SYNRG, SYTL1, SZRD1, TACC1, TADA3, TAF11, TAF15, TAF1D, TAF3, TAF9, TAGAP, TAGLN2, TAP1, TAPBP, TBC1D10C, TBC1D5, TBCB, TBCC, TC2N, TCEA1, TCF25, TCF7, TCIRG1, TCN1, TCP1, TDG, TENT5C, TERF2IP, TEX264, TFAM, TFDP2, TFF3, TGFBR2, TGOLN2, THEMIS2, THOC7, TIAL1, TIMP1, TLE5, TLK1, TLN1, TMBIM1, TMBIM6, TMC6, TMC8, TMED2, TMED4, TMED5, TMED9, TMEM109, TMEM123, TMEM131L, TMEM147, TMEM167B, TMEM179B, TMEM183A, TMEM230, TMEM243, TMEM59, TMEM9B, TMOD3, TMSB10, TMSB4X, TMX1, TMX4, TNFAIP3, TNFRSF14, TNFRSF1B, TNIK, TNIP1, TNRC6B, TOB1, TOM1, TOMM20, TOMM22, TOP1, TOX4, TPM4, TPP1, TPP2, TPR, TPT1, TRAF3IP3, TRAM1, TRAPPC1, TRAPPC3, TRIM22, TRIR, TRMT1, TRMT112, TSC22D3, TSC22D4, TSEN54, TSPAN14, TSPO, TSR2, TTC17, TTC3, TTC39C, TUBA1B, TUBA4A, TUBB, TUBB4B, TUBGCP2, TUT4, TWF2, TXN, TXNDC12, TXNIP, TXNL1, U2AF1, U2AF2, U2SURP, UBA52, UBAC2, UBB, UBC, UBE2B, UBE2D2, UBE2D3, UBE2E3, UBE2F, UBE2I, UBE2J1, UBE2K, UBE2L3, UBE2L6, UBE2V1, UBE2V2, UBE3A, UBQLN2, UBR2, UBTF, UBXN1, UCP2, UFC1, UGCG, UHMK1, UNC119, UPF3A, UPP1, UQCRB, UQCRC1, UQCRC2, URM1, USP10, USP16, USP34, UTRN, UVRAG, VAMP5, VAPA, VCL, VCP, VDAC1, VDAC2, VMP1, VPS13C, VPS26B, VPS29, VPS37B, VPS51, VTI1B, WAPL, WARS1, WAS, WASF2, WASHC1, WBP1, WBP2, WDR1, WDR33, WDR45, WDR74, WDR82, WIPF1, WNK1, XAF1, XBP1, XRCC6, XRN1, XRN2, YARS1, YBX1, YIPF3, YIPF4, YPEL5, YWHAB, YWHAE, YWHAQ, YWHAZ, YY1AP1, ZAP70, ZBTB1, ZBTB38, ZBTB44, ZC3H15, ZC3H7A, ZEB2, ZFAND2A, ZFAND2B, ZFP36, ZFP36L1, ZFP36L2, ZFR, ZMYM2, ZNF207, ZNF22, ZNF24, ZNF331, ZNF394, ZNF428, ZNF655, ZNF706, ZNF800, ZNFX1, ZYX

Column: mmc9.xlsx-CD14__Monocyte_right_de-gene
Caption: Supplementary data 9Datasets of total DEGs in 5 innate immune cell subsets from convalescent moderate or severe patients in comparison with those of HDs
Genes (7): CD36, COTL1, DUSP6, FOS, MCL1, RAC1, RPS2

Column: mmc9.xlsx-FCGR3A__Monocyte_right_de-gene
Caption: Supplementary data 9Datasets of total DEGs in 5 innate immune cell subsets from convalescent moderate or severe patients in comparison with those of HDs
Genes (10): AHNAK, BTG1, COTL1, DUSP6, HLA-DQA1, MCL1, RAC1, S100A8, SNX10, STAT1

Column: mmc9.xlsx-Neutrophil_right_de-gene
Caption: Supplementary data 9Datasets of total DEGs in 5 innate immune cell subsets from convalescent moderate or severe patients in comparison with those of HDs
Genes (16): ACSL1, AFTPH, CDKN1B, CLEC12A, COTL1, HLA-DRB5, HSP90AA1, IMP3, MYH9, NAIP, NAMPT, PELI1, PRKAG2, RAC1, SPI1, UCP2

Column: mmc19.xlsx-Maginal_zone_B_cells_csv_df-features_plot
Caption: Supplementary data 19Datasets of average expression of HLA genes in 4 B cell subsets from convalescent moderate or severe patients in comparison with those of HDs
Genes (14): HLA-A, HLA-B, HLA-C, HLA-DMA, HLA-DMB, HLA-DPA1, HLA-DPB1, HLA-DQA1, HLA-DQB1, HLA-DRA, HLA-DRB1, HLA-DRB5, HLA-E, HLA-F

Column: mmc19.xlsx-Follicular_B_cells_csv_df-features_plot; mmc19.xlsx-Memory_B_cells_csv_df-features_plot
Caption: Supplementary data 19Datasets of average expression of HLA genes in 4 B cell subsets from convalescent moderate or severe patients in comparison with those of HDs
Genes (13): HLA-A, HLA-B, HLA-C, HLA-DMA, HLA-DMB, HLA-DPA1, HLA-DPB1, HLA-DQA1, HLA-DQB1, HLA-DRA, HLA-DRB1, HLA-DRB5, HLA-E

Column: mmc19.xlsx-Plasma_B_cells_csv_df-features_plot
Caption: Supplementary data 19Datasets of average expression of HLA genes in 4 B cell subsets from convalescent moderate or severe patients in comparison with those of HDs
Genes (5): HLA-A, HLA-B, HLA-C, HLA-DRA, HLA-E

Column: mmc8.xlsx-Sheet_1-Unnamed_1; mmc7.csv--Supplementary_Table_7_Statistical_analysis_of_70_DEGs_in_5_innate_immune_cell_subsets
Caption: Supplementary data 8Average expression of 70 DEGs in 5 innate immune cell subsets
Genes (67): ALOX5AP, C12orf75, CCL3, CCL3L1, CCL5, CD14, CD1C, CD36, CD74, CDKN1C, CLEC10A, CMTM2, CSF1R, CSTA, CXCL1, CXCL8, CXCR2, FCER1A, FCGR3A, FCGR3B, G0S2, GCA, GNLY, GZMB, HLA-DPA1, HLA-DPB1, HLA-DQA1, HLA-DQB1, HLA-DRA, HLA-DRB1, HMOX1, IER3, IFITM1, IFITM2, IFITM3, IL1B, IRF7, IRF8, ITM2C, JCHAIN, JUN, LILRA4, LST1, LYPD2, LYZ, MS4A6A, MS4A7, NAMPT, NKG7, PI3, PLD4, PPBP, PROK2, PTGDS, RHOC, S100A12, S100A8, S100A9, S100P, SERPINA1, SERPINF1, SLC25A37, SOD2, TCF4, TCF7L2, VCAN, WARS1

Column: mmc10.csv--Unnamed_9
Caption: Supplementary data 10Statistical analysis of 142 DEGs in 13 T cell subsets
Genes (121): ACTG1, ACTN1, AHNAK, AIF1, ANXA1, AOAH, AQP3, AREG, CAMK4, CARS1, CCL3, CCL4, CCL5, CCR6, CCR7, CD247, CD27, CD4, CD5, CD52, CD69, CD74, CD8A, CD8B, CDKN1A, CLDND1, CLIC3, CMC1, COTL1, CRIP1, CRIP2, CST7, CTLA4, CXCR4, DNAJB1, DUSP1, DUSP2, DUSP4, EEF1B2, FCER1G, FCGR3A, FGFBP2, FOS, FOXP3, GK5, GNLY, GPR183, GZMB, GZMH, GZMK, H1-4, HLA-DPA1, HLA-DPB1, HLA-DRA, HLA-DRB1, HSPA1A, HSPA1B, IER2, IFITM3, IL2RB, IL32, IL6ST, IL7R, INPP4B, ITGB1, JUN, JUNB, KIR3DL1, KLRB1, KLRC1, KLRC3, KLRF1, KLRG1, LDHB, LEF1, LGALS1, LGALS3, LTB, LYAR, MAL, MAP3K8, MYOM2, NELL2, NFKBIA, NKG7, NOSIP, NR4A2, PASK, PIK3IP1, PIK3R1, PLP2, PPP1R15A, PRF1, PTGDS, RCAN3, RGS1, RGS10, RNASET2, RPS13, RPS26, S100A10, S100A4, S100B, SELL, SH2D1B, SH3BGRL3, SLC2A3, SPON2, TCF7, TIGIT, TMEM123, TNF, TNFAIP3, TRABD2A, TSHZ2, TTN, TYROBP, VIM, ZEB2, ZFP36, ZNF683
